Paper: PMC12047826 (part 3 of 3)
Gene lists read by software from the paper's tables and supplementary files (Rummagene). Names were converted to human gene symbols, whatever the organism studied; row order is not kept.

Column: pone.0319575.s021.xlsx-Sheet1-Unnamed_13
Genes (5): NAIP, NLRC4, TEX12, TIFA, TNFSF13B
